Paper: PMC8372440
Gene lists read by software from the paper's tables and supplementary files (Rummagene). Names were converted to human gene symbols, whatever the organism studied; row order is not kept.

Column: main.pdf-0-Unnamed_0
Genes (5): IL6, TOP1, TMPRSS2, VEGFA, ACTB
